Paper: PMC11789277
Source: Rummagene, which extracts columns of genes from supplementary tables. Genes are given as human symbols even where the study used another organism, and not in the table's order.

Column: biolopen-14-061612.nxml-Table_1-Gene_name
Genes (6): OLFM4 HPRT1 MUC2 CDX2 LGR5 CYP3A4
